Source: Rummagene, which extracts columns of genes from supplementary tables. Genes are given as human symbols even where the study used another organism, and not in the table's order.

Genes (225): AASS, ACSM4, ADGRE2, ADH1C, AKR1E2, ANAPC1, ANKRD30B, ANKRD36C, APOBEC3G, APOL3, ARAP3, ARID1A, ARL6IP4, ARMS2, ARPP21, ARSD, ASIC3, ATP8B3, BCL9L, BRD4, C6, CACNA2D4, CALML4, CASP12, CBY2, CCDC136, CD300A, CDC27, CEP89, CERK, CFAP100, CFAP206, CFAP65, CFAP74, CLDN5, CLEC7A, CLYBL, CNKSR1, CNTN5, COL6A5, CPA4, CPN2, CRYGD, CSAG1, CTNNB1, DBI, DCANP1, DHDH, DHRS4L2, DNAH11, DNAH14, DOCK9, DPY19L2, DUSP8, EFCAB13, EPHX2, ERV3-1, FAM187B, FAM81B, FLG2, FOXD3, FOXD4, FUT2, FZD6, GAB4, GAREM1, GBA3, GCNT3, GM2A, GOLGA6L6, GPRC6A, GRIP2, H2BW2, HLA-A, HRNR, IDI2, IDO2, IFNA10, IL17RB, IL34, IL4I1, JAKMIP1, KCNA5, KDM4E, KRT37, KRT38, KRT83, KRTAP13-2, KRTAP4-8, LACTBL1, LAIR2, LAMTOR3, LCN10, LGALS8, LOC100996701, LRRC47, LRRC7, MADD, MAGEB16, MAGEE2, MAP2K3, METTL8, MMUT, MOB3C, MROH2B, MROH5, MS4A12, MST1, MUC19, MYORG, NAA38, NACA2, NAGS, NCOR1, NES, NLRP8, NOX5, NPSR1, NSUN7, OAS2, OR10AD1, OR10J1, OR10X1, OR1B1, OR1S1, OR4C11, OR4C16, OR4C3, OR4D10, OR4M2, OR4P4, OR4X1, OR4X2, OR51Q1, OR52E8, OR52N4, OR56A5, OR5AC2, OR5AR1, OR5K2, OR5M11, OR5M3, OR6C74, OR8I2, OVOL2, P3H3, PABPC1, PADI6, PDCD7, PKD1L2, PKD1L3, PLA2G2C, PNLIPRP2, PRAMEF2, PRB4, PRM3, PRR14L, PRSS1, PRSS48, PTCHD3, PTK6, PTPRQ, PTPRS, RAB44, RCN2, RHPN2, RIBC2, ROPN1L, RP9, SDR42E1, SERAC1, SERPINB11, SIGLEC12, SKOR2, SLC22A10, SLC22A24, SLC25A5, SLC6A18, SLC9B1, SLFN13, SPATA31C1, SPMIP2, SRGAP2, STARD6, SVOPL, SYNM, TAAR9, TACC2, TAS2R43, TAS2R46, TDRD6, TEAD2, TIE1, TLR5, TMEM120A, TMEM151B, TMEM218, TPTE, TREH, TRIM51G, TRPM1, TRPM3, TSGA10IP, TSR1, TTC28, UBE2NL, UGT2A1, UNC5A, UNC93A, URB1, USP29, VCF2, VN1R5, VWDE, ZAN, ZNF211, ZNF221, ZNF443, ZNF668, ZNF717, ZNF761, ZNF80, ZNF860, ZNF93, ZSCAN9
Column: NIHMS784819-supplement-Supp_Table1.xlsx-S_table1_B-Gene
Caption: to annotate the variants. The results from ANNOVAR 29 and IlluminaVariantStudio were very similar (**Supplementary Table S1A**)

Genes (1530): A2M, A2ML1, AADACL3, AADACL4, AAMDC, AARS1, ABCA13, ABCA4, ABCA6, ABCA8, ABCA9, ABCB5, ABCB8, ABCC1, ABCC10, ABCC11, ABCC3, ABCC6, ABCD1, ABCF3, ABHD12B, ACACA, ACAD8, ACADL, ACAN, ACO1, ACOT12, ACSM1, ACSM5, ACTR1B, ACTR3C, ACTRT2, ACTRT3, ADAD1, ADAM17, ADAM7, ADAM8, ADAMTS13, ADAMTS15, ADAMTS17, ADAMTS3, ADAMTS5, ADAMTS7, ADAMTSL4, ADARB2, ADGB, ADGRD2, ADGRF3, ADGRG1, ADGRG4, ADGRL4, ADGRV1, ADH1B, ADPRHL1, ADRA1A, AFAP1, AGRN, AGT, AGXT, AHNAK, AHNAK2, AJM1, AKAP12, AKNA, AKR7A2, ALDH1B1, ALDH3B2, ALDH9A1, ALG10, ALG12, ALG9, ALKBH4, ALOXE3, ALPK1, ALPK3, ALX1, ALX4, AMBN, AMER2, AMPD1, ANAPC2, ANK1, ANK3, ANKAR, ANKDD1A, ANKLE1, ANKRD31, ANKRD36, ANKRD65, ANLN, ANXA11, ANXA4, ANXA9, AOAH, AP1G2, AP1S3, AP5B1, AP5S1, AP5Z1, APBA3, APMAP, APOD, APOH, APOL5, AQP12B, AQP7, ARAP1, ARAP3, ARHGAP15, ARHGEF16, ARHGEF19, ARHGEF37, ARHGEF40, ARK2N, ARMC2, ARRDC1, ARRDC4, ARSB, ARSD, ASB18, ASB2, ASPM, ATAD3C, ATE1, ATG13, ATG2A, ATG9A, ATIC, ATM, ATP10D, ATP12A, ATP13A4, ATP6V0A2, ATP6V0C, ATP8B3, ATPSCKMT, AVPR2, AWAT1, B4GALNT2, BAIAP2L2, BBS10, BCL2A1, BCLAF1, BCLAF3, BDH2, BEST3, BHLHE22, BICDL2, BLVRA, BMP2, BMP3, BMPER, BMS1, BNIPL, BORCS5, BPI, BPIFA2, BPIFB2, BPIFB3, BPIFB4, BPIFC, BRCA1, BRCA2, BTC, BTN3A3, C16orf96, C19orf53, C1QBP, C1QTNF9, C1S, C1orf210, C22orf31, C2CD4B, C2orf42, C3orf18, C4orf33, C4orf36, C6orf118, C6orf52, C7orf57, C9, CA6, CABIN1, CABP5, CABS1, CACNA1G, CACNA1S, CACNA2D3, CALHM6, CAPN1, CAPS2, CARD14, CARMIL2, CASP10, CASZ1, CBR4, CC2D2A, CCDC13, CCDC141, CCDC144A, CCDC166, CCDC180, CCDC185, CCDC190, CCDC22, CCDC24, CCDC33, CCDC40, CCDC66, CCDC74A, CCDC74B, CCDC83, CCDC85A, CCDC87, CCDC92, CCP110, CCR5, CD109, CD200R1L, CD5, CD6, CDC20B, CDC27, CDC42BPG, CDC50B, CDH1, CDH11, CDH2, CDH24, CDH4, CDHR1, CDK11A, CDK15, CDK7, CDNF, CDON, CEACAM18, CEACAM21, CEBPD, CEBPZ, CELSR1, CENPF, CEP120, CEP162, CEP85, CEP85L, CEP89, CERS4, CES5A, CETN1, CETP, CFAP263, CFAP44, CFAP45, CFAP53, CFAP65, CFAP69, CFAP74, CFTR, CGAS, CGN, CGNL1, CHADL, CHGB, CHI3L2, CHIA, CHIT1, CHMP4A, CHRNA3, CHRND, CHST5, CIITA, CIMAP1C, CIMAP2, CIMIP6, CITED4, CKAP2L, CLDN17, CLDN9, CLEC18A, CLIP1, CLPX, CLRN3, CLSPN, CLTCL1, CLU, CMKLR1, CMYA5, CNGB1, CNOT12, CNTN3, CNTNAP3, CNTNAP3B, COL11A1, COL18A1, COL26A1, COL28A1, COL4A3, COL6A6, COQ8B, CP, CPA3, CPNE9, CPXM1, CPXM2, CR1L, CRELD2, CRIP1, CROCC, CRYBB3, CRYZL1, CSAD, CSMD1, CSPP1, CTAGE1, CTBP2, CTH, CTR9, CTSF, CUBN, CUL9, CWF19L2, CX3CR1, CYB5R2, CYBC1, CYP2A7, CYP2C18, CYP2C8, CYP2C9, CYP2D6, CYP39A1, CYP3A43, CYP4A22, CYP4B1, CYP4F2, CYTL1, DAAM2, DAB2IP, DAGLA, DAPK3, DAW1, DBNDD1, DCAF13, DCDC2B, DCHS2, DCTN2, DDRGK1, DDX53, DDX55, DDX60L, DEFB127, DEUP1, DGCR6, DHRS2, DHTKD1, DHX33, DHX34, DHX57, DHX58, DIP2B, DISP3, DLAT, DLG1, DLGAP5, DMAC1, DMP1, DNAAF2, DNAH1, DNAH10, DNAH2, DNAH3, DNAH5, DNAH6, DNAJA3, DNAJC13, DNAJC2, DNAJC3, DNASE1L1, DNASE1L3, DNASE2B, DNHD1, DOCK2, DOCK5, DOCK6, DOCK8, DOK7, DOP1B, DOT1L, DPH6, DPY19L4, DPYD, DRC1, DRC11, DRC2, DRC8, DRC9, DSG1, DSG3, DSP, DSTYK, DUSP22, DUSP29, DVL2, DYRK4, DYSF, ECD, ECH1, ECHDC3, ECI1, EEFSEC, EFCAB12, EFCAB13, EFCAB3, EFCAB6, EFCC1, EFR3B, EGFLAM, EGR2, EHBP1L1, EHHADH, EIF2AK4, EIF3A, ELAC2, ELMO3, ELP1, ELSPBP1, EMC10, EME1, EMILIN3, EML2, ENAM, ENGASE, ENPP3, ENPP5, ENTPD2, ENTREP3, EPB41L1, EPB41L4A, EPHA10, EPHA7, EPHA8, EPHB6, EPHX1, EPPK1, ERAP2, ERBB2, ERCC4, ERCC6L2, ERICH1, ERICH6, ERV3-1, ERVV-1, ESAM, ESPL1, ESPNL, ESRRA, ESYT1, ETFA, ETFB, ETV2, ETV7, EXPH5, EXT2, EYS, F5, FADS6, FAM110A, FAM110D, FAM114A1, FAM13B, FAM153A, FAM161A, FAM170A, FAM171A2, FAM180A, FAM185A, FAM194C, FAM219B, FAM81B, FANCF, FANCI, FARP2, FARS2, FAT1, FAT2, FAT4, FBLIM1, FBLN7, FBN3, FBXO41, FBXW10, FBXW10B, FDPS, FER1L6, FERMT1, FGL1, FHIP2B, FIRRM, FKBP15, FKBP9, FLG, FLNB, FLRT2, FLYWCH1, FMO2, FNDC1, FOXD4L1, FOXM1, FOXQ1, FPGS, FREM1, FREM2, FRG1, FRMPD4, FRYL, FRZB, FSD2, FUCA1, FUCA2, FUT3, G6PC1, GABRR2, GADL1, GAL3ST1, GAL3ST4, GALNT12, GALNT7, GALNTL5, GARIN5B, GASK1A, GASK1B, GATD3, GBGT1, GBP2, GBP3, GCM1, GEMIN4, GFAP, GFM2, GGA3, GHDC, GIMAP7, GIPC3, GJB5, GJB7, GKN2, GLB1L3, GLI2, GLIS1, GLT6D1, GNAT2, GNB3, GOLGA3, GOLGB1, GOLPH3, GPC1, GPC4, GPIHBP1, GPN2, GPR161, GPR45, GPR50, GPR84, GPRC6A, GPRIN2, GRB7, GRID2IP, GRIK4, GSDMB, GSDMC, GSN, GSS, GTSF1L, GXYLT1, H6PD, HADHA, HAP1, HEATR5A, HEBP1, HELZ2, HENMT1, HGSNAT, HHAT, HHIPL2, HIVEP3, HMCN1, HMGXB3, HMMR, HNRNPD, HOXB2, HPGDS, HPS1, HPS4, HPS5, HRC, HS6ST1, HSD17B14, HSPA4L, HSPA6, HSPBAP1, HSPG2, HTRA3, HTRA4, HTT, HYDIN, ICAM1, IDO2, IFI44L, IFT122, IFT46, IFT70A, IGF2R, IGFN1, IGSF10, IGSF22, IGSF3, IGSF9, IKBKG, IL16, IL17F, IL17RC, IL1RAP, IL24, IL6ST, ING1, INPP5B, INPPL1, INSC, INTS2, INTS6L, IQCE, IQGAP3, ISX, ITGA6, ITGAE, ITIH1, ITIH3, ITLN2, ITPKB, ITSN1, IZUMO4, JAM2, KATNIP, KAZALD1, KCNJ10, KCNJ12, KCNJ5, KCNK5, KCNMB3, KCNU1, KDR, KIAA0753, KIAA1549, KIAA1614, KIF13A, KIF19, KIF1B, KIF20B, KIF26A, KIF4B, KIF9, KIFC2, KIR2DS4, KL, KLHDC4, KLHL11, KLHL2, KLHL38, KLK7, KMT2A, KMT2C, KNSTRN, KRR1, KRT24, KRT3, KRT32, KRT38, KRT39, KRT4, KRT40, KRT6C, KRT72, KRT75, KRT76, KRT77, KRT78, KRT79, KRT83, KRTAP11-1, KRTAP15-1, KRTAP26-1, LAMA3, LAMA4, LAMA5, LAMB1, LAMC2, LARP1B, LARS1, LAT2, LBP, LBX2, LDB3, LGALS3, LIMK2, LIPH, LIX1, LMO7, LOXL4, LPIN3, LRCH4, LRGUK, LRP2, LRP8, LRRC31, LRRC34, LRRC43, LRRC56, LRRC58, LRRCC1, LRRK2, LRRN4, LSG1, LTBP2, LTK, LTN1, LYSMD4, MACROH2A2, MAGEC2, MAGEF1, MAMDC2, MAMDC4, MAN2B2, MAP10, MAP1A, MAP1S, MAP2K3, MAP3K10, MAP3K12, MAP3K15, MAP4, MAP6, MAPK15, MAPK8IP3, MATN2, MATN3, MAVS, MBL2, MC1R, MCCC2, MCM4, MDGA1, MDN1, MEGF6, MEMO1, MET, METAP1D, METTL2B, MICAL2, MIS18BP1, MLPH, MNMIP1, MOS, MOV10L1, MPEG1, MPHOSPH10, MPHOSPH8, MPHOSPH9, MPP4, MRM1, MROH5, MROH6, MROH7, MRPL28, MRPL3, MRPL50, MRPS28, MRPS31, MS4A13, MS4A14, MS4A5, MS4A6A, MSR1, MTCH2, MTCL1, MTMR12, MTMR9, MTRR, MTUS2, MUC20, MUC6, MUTYH, MX2, MYBBP1A, MYBPC1, MYBPC2, MYCBP2, MYCBPAP, MYH1, MYH15, MYH7B, MYH8, MYO10, MYO18A, MYO18B, MYO9A, MYOF, MYOM3, MYPN, MYT1L, N4BP2, NAALADL2, NAT10, NAT2, NAT8, NBEAL2, NBPF15, NBPF3, NBR1, NCKAP5, NCKIPSD, NCOR1, NCOR2, NDC80, NDUFS2, NEB, NEFH, NEK11, NEK5, NEMF, NEU2, NFATC1, NFATC3, NGRN, NID2, NIPAL3, NIPSNAP2, NIPSNAP3B, NKD2, NKPD1, NLN, NLRC4, NLRP1, NLRP2, NLRP5, NLRP9, NME4, NOD2, NOL12, NOL6, NOL9, NOTCH1, NOTCH2, NOTCH3, NPAS1, NPC1, NPHP3, NPHP4, NPHS1, NPS, NR0B2, NR1D2, NR3C2, NR4A1, NRN1L, NRXN2, NT5C1A, NTF4, NTN1, NTN3, NTRK2, NTSR2, NUAK2, NUDT9, NUTM2A, NUTM2G, NVL, NXPE1, NYAP1, OBSCN, OBSL1, ODAD1, OLAH, OMA1, OR10A2, OR10A4, OR10A5, OR10G4, OR10H1, OR10H2, OR10H3, OR10H5, OR10J1, OR10R2, OR10X1, OR10Z1, OR11H1, OR11H6, OR13C2, OR13C5, OR13F1, OR13H1, OR14C36, OR14I1, OR1A2, OR1D2, OR1D5, OR1I1, OR1L6, OR1N2, OR2AP1, OR2B11, OR2C1, OR2C3, OR2D3, OR2F2, OR2G2, OR2G3, OR2T1, OR2T3, OR2T6, OR2W3, OR3A1, OR4B1, OR4C15, OR4C3, OR4C46, OR4D2, OR4D6, OR4D9, OR4F5, OR4K14, OR4K15, OR4K17, OR4L1, OR4M2, OR4N4, OR4X1, OR51A4, OR51B2, OR51B5, OR51B6, OR51D1, OR51F1, OR51F2, OR51G1, OR51I2, OR51L1, OR51S1, OR51V1, OR52D1, OR52H1, OR52I1, OR52I2, OR52J3, OR52L1, OR52N2, OR52N4, OR52W1, OR56B1, OR56B4, OR5A1, OR5A2, OR5AN1, OR5AU1, OR5D18, OR5H1, OR5H14, OR5H6, OR5I1, OR5M1, OR5M9, OR6B1, OR6B2, OR6C1, OR6K6, OR6M1, OR6P1, OR6V1, OR6X1, OR7A17, OR7C2, OR8B2, OR8B4, OR8D1, OR8D4, OR8H3, OR8J3, OR8K5, OR8S1, OR8U3, OR9G1, OR9G4, OR9Q2, OSBPL6, OTOG, OTOGL, OTOP1, OTOR, OVCH1, OXGR1, P2RX4, P2RX5, P2RX7, PABPC1, PABPC3, PADI1, PADI2, PADI3, PALB2, PAPLN, PARD3, PARD3B, PARP4, PATE1, PATJ, PCARE, PCDHB10, PCDHB11, PCDHB15, PCDHB6, PCDHB7, PCDHB8, PCK1, PCNT, PCNX2, PDCD11, PDE5A, PDE8B, PDGFRA, PDHA2, PDIA2, PDPR, PDZD2, PDZRN4, PEAK1, PEAK3, PEX6, PFKFB2, PGPEP1L, PHF21A, PHOX2A, PHYKPL, PIAS2, PIK3C2G, PIK3IP1, PITPNM2, PITRM1, PIWIL3, PJVK, PKD1, PKD1L1, PKD1L2, PKHD1, PKP1, PLA2G3, PLA2G4C, PLA2G4F, PLAUR, PLB1, PLBD1, PLCG1, PLCL1, PLEK, PLEKHA5, PLEKHG2, PLEKHG3, PLEKHG4B, PLEKHG7, PLEKHH1, PLET1, PLIN5, PLSCR3, PLXNB2, PM20D1, PMPCB, PMS2, PNLIPRP3, PNPLA3, PNPO, PNRC1, POGLUT3, POLD1, POLM, POLQ, POLR1A, POLR3E, POM121C, POM121L2, POMT1, POP1, POTEC, POTEG, POTEH, POTEJ, POU4F2, POU5F1B, PPARGC1B, PPIL1, PPL, PPP1R26, PPP1R3A, PPP4R3B, PRAM1, PRAMEF10, PRDM7, PRDM9, PRF1, PRMT6, PROX1, PRR14, PRR14L, PRR16, PRR22, PRR29, PRSS3, PRSS48, PRSS55, PRUNE1, PRUNE2, PSD3, PSG1, PSG2, PSMB11, PSPH, PTCH1, PTCHD3, PTDSS2, PTEN, PTGER2, PTH2R, PTPRR, PUDP, PYCR3, PZP, QSER1, QSOX1, RAB11FIP1, RAD17, RAD50, RAD51B, RAD51C, RAMP3, RANBP3L, RAPGEF3, RAPSN, RASAL1, RAVER2, RAX2, RBM7, RDH13, RDH8, RFPL3, RFX7, RGL3, RGPD8, RGS11, RGS20, RGSL1, RHPN1, RHPN2, RIGI, RINL, RIOK2, RIT2, RNF111, RNF17, RNF186, RNFT1, ROBO1, ROBO2, ROBO4, ROR1, ROS1, RP1, RP1L1, RPLP2, RPS6KB1, RREB1, RRP36, RRP7A, RSL1D1, RSPH14, RSPH4A, RSRP1, RTBDN, RWDD2B, S100Z, S1PR3, SACK1E, SALL2, SAMD7, SAMD9L, SART3, SASH1, SAXO1, SAXO2, SAXO6, SBSN, SCARB1, SCARF1, SCCPDH, SCGB1C1, SCML4, SCN4A, SCN7A, SCN8A, SCUBE2, SDK2, SDSL, SEC14L4, SEC23B, SEC31B, SELE, SELL, SELPLG, SEMA4D, SERPINA10, SERPINB10, SERPINB11, SERPINB3, SERPINB8, SERPINE1, SFI1, SFSWAP, SGIP1, SH3PXD2A, SH3RF2, SHLD2, SHROOM2, SHROOM3, SIDT1, SIRAL1, SIRAL2, SLAMF1, SLAMF8, SLC12A3, SLC18A1, SLC22A10, SLC22A13, SLC22A14, SLC22A16, SLC22A25, SLC22A9, SLC25A2, SLC25A45, SLC25A5, SLC26A6, SLC28A2, SLC29A3, SLC2A6, SLC2A9, SLC35G5, SLC36A3, SLC39A12, SLC45A2, SLC4A4, SLC52A1, SLC5A10, SLC6A16, SLC6A18, SLC6A20, SLC7A13, SLC9B1, SLCO1B1, SLCO1B3, SLF2, SLK, SLX4, SMAP2, SMARCA1, SMG6, SMG7, SMPD1, SMPDL3A, SMYD4, SNTG2, SNX1, SNX21, SNX25, SNX29, SORD, SOWAHA, SOX1, SOX30, SP4, SPAG16, SPATA18, SPATA20, SPATA3, SPATA31A6, SPATA31F1, SPATA31H1, SPATA6, SPATS1, SPINK6, SPINT1, SPINT4, SPRN, SPTA1, SPTB, SRMS, ST3GAL1, ST6GAL2, ST8SIA6, STAB1, STEAP1B, STING1, STK17A, STKLD1, STPG2, STX2, SUGP1, SULT1A2, SULT1C3, SUPT3H, SURF6, SV2C, SVIL, SVOPL, SYCP1, SYCP2, SYNC, SYNE1, SYNE2, SYNPO2, SYNPO2L, SYT8, TAAR5, TACR2, TAF1L, TALDO1, TARS1, TAS2R42, TBC1D21, TBC1D26, TBC1D4, TBX10, TCL1B, TCN2, TCOF1, TDO2, TDRD6, TECPR2, TEKT2, TENM4, TEP1, TET2, TEX35, TEX38, TFRC, TGM3, TGM4, TGM5, TGOLN2, THBS1, THBS2, THSD7A, TIAM2, TLCD2, TLDC2, TLN2, TLR10, TLR3, TMC6, TMCO4, TMEM131L, TMEM171, TMEM176A, TMEM176B, TMEM198, TMEM207, TMEM214, TMEM244, TMEM260, TMEM41A, TMEM43, TMEM70, TMF1, TMPRSS15, TMPRSS2, TNFRSF10A, TNK1, TNP2, TNRC6B, TNS1, TNS3, TOGARAM1, TOP3B, TOPAZ1, TPD52L3, TPP2, TPR, TPSD1, TPSG1, TRAFD1, TRAP1, TRAPPC11, TRAPPC12, TRHDE, TRIM4, TRIM46, TRIM47, TRIM66, TRIML1, TRIOBP, TRMT6, TRMT61A, TRMU, TRPM1, TRPM3, TRPM6, TRPS1, TSEN15, TSEN54, TSLIG3C, TSPAN10, TTC21A, TTC21B, TTC22, TTC27, TTC3, TTF2, TTLL12, TTLL4, TUBA3E, TUBB1, TUBGCP6, TUFT1, TXNDC8, TYK2, TYR, TYRO3, TYW1, UBASH3A, UFSP2, UGGT2, UGT2B11, UGT3A1, ULK1, UMOD, UMODL1, UNC13D, UNC45A, UNC45B, USH2A, USP45, USP46, UTF1, VMO1, VWA3B, VWA8, VWDE, WASHC2C, WDFY2, WDHD1, WDR3, WDR36, WDR72, WNT10A, XIRP2, XRCC1, XRN2, XYLB, YIPF6, ZAN, ZBTB39, ZBTB49, ZC3H12D, ZC3H14, ZC3H15, ZC3HC1, ZCCHC4, ZCWPW1, ZDHHC12, ZKSCAN2, ZMIZ2, ZMYM6, ZNF117, ZNF180, ZNF208, ZNF212, ZNF221, ZNF224, ZNF229, ZNF239, ZNF264, ZNF28, ZNF3, ZNF300, ZNF322, ZNF366, ZNF404, ZNF425, ZNF442, ZNF443, ZNF484, ZNF534, ZNF536, ZNF540, ZNF550, ZNF573, ZNF578, ZNF607, ZNF646, ZNF655, ZNF679, ZNF681, ZNF683, ZNF688, ZNF700, ZNF703, ZNF717, ZNF728, ZNF777, ZNF804A, ZNF813, ZNF835, ZNF837, ZNF839, ZNF841, ZNF860, ZNF878, ZNF880, ZNF90, ZNF99, ZNRF4, ZSCAN10, ZSWIM5, ZWILCH, ZZEF1
Column: NIHMS784819-supplement-Supp_Table1.xlsx-S_table1_C-Gene
Caption: to annotate the variants. The results from ANNOVAR 29 and IlluminaVariantStudio were very similar (**Supplementary Table S1A**)

Genes (66): ABHD5, ADORA2B, AFAP1L1, AGAP4, AP3S2, APLP1, ATP2B1, BCKDHA, BLOC1S3, C15orf40, C4orf33, C6orf141, CALCOCO2, CDNF, CFAP157, CIRSR, COX7A2L, CPNE1, CREBRF, DHRS1, DMRT3, EMX1, FANCA, FOXG1, HLA-DMA, HMGCL, IGSF21, KIF6, LRRC3B, MMP11, MRPS14, MUC20, MXRA7, NCKIPSD, NPPA, NUDT7, OPTN, OSBPL10, PABPC5, PGBD4, POLR2J2, POLR2J3, POLR3GL, RFX1, RGS19, RPH3A, SERPINB1, SLC20A1, SLC28A2, SLC2A10, SLC35B3, SLC68A1, SP5, SPDYE2, SPDYE6, SPX, STAT4, TBL1XR1, TMEM101, TRIM66, TTC32, UPF3A, USP6, VLDLR, WDR88, ZNF155
Column: NIHMS784819-supplement-Supp_Table9.xlsx-NPC_significant_genes-List_of_Genes_that_are_significantly_up_and_down_regulated_in_ASD_versus_Control_Neural_Progenitor_Cells_-_NPC
Caption: which by hierarchical clustering clearly distinguished(the ASD cell lines from controls (Figure 5A and **Supplementary Table S9**)

Genes (145): AGTR1, AK1, ALDH1A3, ANKRD34A, ANPEP, ARMH1, ARPC2, ART3, ASPN, ATF5, B3GALT5, BGN, C11orf24, C22orf23, CABCOCO1, CARD14, CCDC3, CCDC9B, CCN4, CD248, CDK11A, CELSR1, CFAP54, CH25H, CLDN10, CLDN6, CMKLR1, CMSS1, COL15A1, COL1A1, COL1A2, COL21A1, COL3A1, COL6A3, COPS3, D2HGDH, DCN, DDIT3, DDTL, DNAI1, DPT, DRC10, DRC12, DYNC2I1, EDN3, EDNRA, EFCAB13, EFHC2, EGFLAM, EIF2S2, EMILIN1, EMILIN2, F2RL2, FAM86B1, FAM86B2, FAM90A1, FST, GAS2L2, GRAMD2A, GREM1, GRIN3B, HEYL, HMCN1, HSBP1L1, IDNK, IFT52, IGF2, ITGA11, KNOP1, L1TD1, LAMA5, LGR5, LGSN, LOXL2, LRRC32, LRRC59, LUM, MAGOHB, MAPK15, ME3, MGAT4B, MGP, MICALL1, MLH3, MTHFD2, MYO1F, NEIL1, NID1, NME9, NMRK1, NOC4L, NPR3, NRBF2, NRBP1, NUDT7, OCA2, OGN, OSR1, OSR2, PACRG, PCDHGB4, PCSK9, PDE6B, PDGFRA, PEX11G, PLEKHG5, POLR2J2, POLR2J3, POMZP3, POSTN, PRKCQ, PRRX1, PRRX2, PTP4A3, RECQL, RGS11, RNASEL, RNF213, RNF224, SDC1, SESN2, SGCD, SGSH, SLC25A33, SLC26A1, SLC34A3, SLC47A2, SNAI2, SNX6, SPAG17, TAF13, TBX15, TCTN1, TEKTIP1, TMEM119, TMEM187, TMEM39A, TTC23L, TWIST2, WDR70, ZBBX, ZC2HC1C, ZFAND4, ZFP2, ZNF253
Column: NIHMS784819-supplement-Supp_Table9.xlsx-Neurons_significant_genes-List_of_Genes_that_are_significantly_up_and_down_regulated_in_ASD_versus_Control_Neurons
Caption: which by hierarchical clustering clearly distinguished(the ASD cell lines from controls (Figure 5A and **Supplementary Table S9**)

Genes (207): ABHD5, ADORA2B, AFAP1L1, AGTR1, AK1, ALDH1A3, ANPEP, AP3S2, APLP1, ARMH1, ARPC2, ART3, ASPN, ATF5, ATP2B1, B3GALT5, BCKDHA, BGN, BLOC1S3, C11orf24, C15orf40, C22orf23, C4orf33, C6orf141, CABCOCO1, CALCOCO2, CARD14, CCDC3, CCDC9B, CCN4, CD248, CDK11A, CDNF, CELSR1, CFAP157, CFAP54, CH25H, CIRSR, CLDN10, CLDN6, CMKLR1, CMSS1, COL15A1, COL1A1, COL1A2, COL21A1, COL3A1, COL6A3, COPS3, COX7A2L, CPNE1, CREBRF, D2HGDH, DCN, DDIT3, DDTL, DHRS1, DMRT3, DNAI1, DPT, DRC10, DRC12, DYNC2I1, EDN3, EDNRA, EFCAB13, EFHC2, EGFLAM, EIF2S2, EMILIN1, EMILIN2, EMX1, F2RL2, FAM86B1, FAM86B2, FAM90A1, FANCA, FOXG1, FST, GARS1, GRAMD2A, GREM1, GRIN3B, HEYL, HLA-DMA, HMCN1, HMGCL, HSBP1L1, IDNK, IFT52, IGF2, IGSF21, ITGA11, KIF6, KNOP1, L1TD1, LAMA5, LGR5, LGSN, LOXL2, LRRC32, LRRC3B, LRRC59, LRRC74B, LUM, MAGOHB, MAPK15, ME3, MGAT4B, MGP, MICALL1, MLH3, MMP11, MRPS14, MTHFD2, MUC20, MXRA7, MYO1F, NCKIPSD, NEIL1, NID1, NME9, NMRK1, NOC4L, NPPA, NPR3, NRBF2, NRBP1, NUDT7, OCA2, OGN, OPTN, OSBPL10, OSR1, OSR2, PABPC5, PACRG, PCDHGB4, PCSK9, PDE6B, PDGFRA, PEX11G, PGBD4, PLEKHG5, POLR2J2, POLR3GL, POMZP3, POSTN, PRKCQ, PRRX1, PRRX2, PTP4A3, RECQL, RFX1, RGS11, RGS19, RNASEL, RNF213, RNF224, RPH3A, SDC1, SEPTIN12, SERPINB1, SESN2, SGCD, SGSH, SLC20A1, SLC25A33, SLC26A1, SLC28A2, SLC2A10, SLC34A3, SLC35B3, SLC47A2, SLC68A1, SNAI2, SNX6, SP5, SPAG17, SPDYE2, SPDYE2B, SPX, STAT4, TAF13, TBL1XR1, TBX15, TCTN1, TEKTIP1, TMEM101, TMEM119, TMEM187, TMEM39A, TRIM66, TTC23L, TTC32, TWIST2, UPF3A, USP6, VLDLR, WDR70, WDR88, ZBBX, ZC2HC1C, ZFAND4, ZFP2, ZNF155, ZNF253
Column: NIHMS784819-supplement-Supp_Table11.xlsx-Sheet1-Unnamed_0
Caption: Table S10. Remarkably, known autism candidate genes were significantly enriched in these autism-correlated modules (**Supplementary Table S11**)

Genes (208): ABHD5, ADORA2B, AFAP1L1, AGAP4, AGTR1, AK1, ALDH1A3, ANKRD34A, ANPEP, AP3S2, APLP1, ARMH1, ARPC2, ART3, ASPN, ATF5, ATP2B1, B3GALT5, BCKDHA, BGN, BLOC1S3, C11orf24, C15orf40, C22orf23, C4orf33, C6orf141, CABCOCO1, CALCOCO2, CARD14, CCDC3, CCDC9B, CCN4, CD248, CDK11A, CDNF, CELSR1, CFAP157, CFAP54, CH25H, CIRSR, CLDN10, CLDN6, CMKLR1, CMSS1, COL15A1, COL1A1, COL1A2, COL21A1, COL3A1, COL6A3, COPS3, COX7A2L, CPNE1, CREBRF, D2HGDH, DCN, DDIT3, DDTL, DHRS1, DMRT3, DNAI1, DPT, DRC10, DRC12, DYNC2I1, EDN3, EDNRA, EFCAB13, EFHC2, EGFLAM, EIF2S2, EMILIN1, EMILIN2, EMX1, F2RL2, FAM86B1, FAM86B2, FAM90A1, FANCA, FOXG1, FST, GAS2L2, GRAMD2A, GREM1, GRIN3B, HEYL, HLA-DMA, HMCN1, HMGCL, HSBP1L1, IDNK, IFT52, IGF2, IGSF21, ITGA11, KIF6, KNOP1, L1TD1, LAMA5, LGR5, LGSN, LOXL2, LRRC32, LRRC3B, LRRC59, LUM, MAGOHB, MAPK15, ME3, MGAT4B, MGP, MICALL1, MLH3, MMP11, MRPS14, MTHFD2, MUC20, MXRA7, MYO1F, NCKIPSD, NEIL1, NID1, NME9, NMRK1, NOC4L, NPPA, NPR3, NRBF2, NRBP1, NUDT7, OCA2, OGN, OPTN, OSBPL10, OSR1, OSR2, PABPC5, PACRG, PCDHGB4, PCSK9, PDE6B, PDGFRA, PEX11G, PGBD4, PLEKHG5, POLR2J2, POLR2J3, POLR3GL, POMZP3, POSTN, PRKCQ, PRRX1, PRRX2, PTP4A3, RECQL, RFX1, RGS11, RGS19, RNASEL, RNF213, RNF224, RPH3A, SDC1, SERPINB1, SESN2, SGCD, SGSH, SLC20A1, SLC25A33, SLC26A1, SLC28A2, SLC2A10, SLC34A3, SLC35B3, SLC47A2, SLC68A1, SNAI2, SNX6, SP5, SPAG17, SPDYE2, SPDYE6, SPX, STAT4, TAF13, TBL1XR1, TBX15, TCTN1, TEKTIP1, TMEM101, TMEM119, TMEM187, TMEM39A, TRIM66, TTC23L, TTC32, TWIST2, UPF3A, USP6, VLDLR, WDR70, WDR88, ZBBX, ZC2HC1C, ZFAND4, ZFP2, ZNF155, ZNF253
Column: NIHMS784819-supplement-Supp_Table11.xlsx-Sheet1-List_of_known_autism_candidate_genesthat_are_significantly_enriched_in_autism-correlated_modules_blue
Caption: Table S10. Remarkably, known autism candidate genes were significantly enriched in these autism-correlated modules (**Supplementary Table S11**)

Genes (96): ABAT, ACHE, ADARB1, ASCL1, B2M, B3GAT1, BCL11B, CA2, CDH2, CHAT, CHRM1, COMT, CUX2, DBH, DCX, DLG4, DRD1, DRD2, DRD3, EFNB1, EOMES, ETV1, FABP7, FOXG1, FOXP1, FOXP2, GABRR1, GAD1, GAD2, GAPDH, GFAP, GRIA1, GRIA2, GRIK1, GRIK2, GRIN1, GRIN2A, H1-1, HOMER1, HTR1A, HTR2A, HTR3A, KCNA1, MAOA, MAP2, MAPT, MBP, MECP2, NEFL, NES, NEUROG1, NEUROG2, NEUROG3, OLIG2, OTX1, OTX2, P2RX2, P2RX4, P2RX6, P2RX7, P2RY2, PAX6, PAX7, PGK1, PHOX2A, POU5F1, RBFOX3, RELN, RPL13A, RPL22, RPL27, S100B, SATB2, SCN1A, SCN2A, SCN3A, SLC17A6, SLC17A7, SLC18A3, SLC1A1, SLC1A3, SLC32A1, SLC5A7, SLC6A1, SLC6A3, SLC6A4, SNAP25, SNAPIN, SOX1, SOX10, SOX2, SYN1, SYP, TBR1, TH, TUBB3
Column: NIHMS784819-supplement-Supp_Table8.xlsx-Average_Ct-Unnamed_1; NIHMS784819-supplement-Supp_Table8.xlsx-Average_Delta_Ct-Unnamed_1; NIHMS784819-supplement-Supp_Table8.xlsx-2_-Avg_Delta_Ct-Unnamed_1; NIHMS784819-supplement-Supp_Table8.xlsx-Fold_Change-Unnamed_1; NIHMS784819-supplement-Supp_Table8.xlsx-p-value-Unnamed_1; and 1 more
Caption: GABA-related and neuropeptide Y receptors to be down-regulated in ASD-derived neurons (Figure 3F and **Supplementary Table S8**)

Genes (89): ACTB, ADRA1A, ADRA1D, ADRA2A, ADRB2, ADRB3, AVPR1A, AVPR1B, B2M, BRS3, CCKBR, CHRM1, CHRM4, CHRM5, CHRNA3, CHRNA4, CHRNA5, CHRNA6, CHRNA7, CHRNE, CNR1, DRD1, DRD2, DRD5, GABBR1, GABBR2, GABRA1, GABRA2, GABRA4, GABRA5, GABRA6, GABRB1, GABRB3, GABRD, GABRE, GABRG1, GABRG2, GABRG3, GABRQ, GABRR1, GABRR2, GAPDH, GCGR, GRIA1, GRIA2, GRIA3, GRIK1, GRIK2, GRIK4, GRIK5, GRIN1, GRIN2A, GRIN2B, GRIN2C, GRM1, GRM3, GRM4, GRM5, GRM6, GRM7, GRM8, GRPR, HCRTR2, HPRT1, HRH1, HRH4, HTR1A, HTR1B, HTR1D, HTR1F, HTR2A, HTR2C, HTR3A, HTR4, HTR7, NPY2R, NPY5R, NTSR2, OXTR, PROKR2, RPLP0, SCTR, SSTR1, SSTR2, SSTR4, TACR1, TACR2, TACR3, TSPO
Column: NIHMS784819-supplement-Supp_Table8.xlsx-Gene_Table-Unnamed_3; NIHMS784819-supplement-Supp_Table8.xlsx-Fold_Regulation_PCRARRAY-Unnamed_1
Caption: GABA-related and neuropeptide Y receptors to be down-regulated in ASD-derived neurons (Figure 3F and **Supplementary Table S8**)

Genes (74): AMPD1, ANK3, ARHGAP15, BRCA2, CA6, CACNA1G, CACNA2D3, CDH11, CGNL1, CHST5, CLTCL1, CNTN3, CNTN5, CNTNAP3, CSMD1, CTNNB1, CX3CR1, DAGLA, DDX53, DLG1, DNAH10, DPYD, DUSP22, EGR2, EPHB6, ETFB, FAT1, FRMPD4, GRID2IP, GSN, HLA-A, HYDIN, IL16, KCNJ10, KCNJ12, KMT2A, KMT2C, LAMB1, LRP2, LRRC7, MET, MSR1, MYT1L, NCKAP5, NR3C2, NRXN2, P2RX4, PARD3B, PATJ, PLAUR, PRUNE2, PSD3, PTEN, ROBO1, ROBO2, SCN4A, SCN7A, SCN8A, SERPINE1, SLCO1B3, SMG6, SNTG2, SYNE1, TAF1L, TDO2, TET2, TGM3, THBS1, TNRC6B, TOP3B, TRPM1, TYR, ZNF804A, ZSWIM5
Column: NIHMS784819-supplement-Supp_Table4.docx-0-Autism_Genes
Caption: PolyPhen algorithms of 97 known autistic genes found in SFARI Gene (https://sfari.org/resources/sfari-gene) were detected (**Supplementary Table S4**)

Genes (6): BCAS1, DOCK8, EPHA3, NLGN1, SLC35F2, TUSC3
Column: NIHMS784819-supplement-Supp_Table3.xlsx-Supp_Table_S3-Unnamed_8
Caption: show the presence of any rare structural variant known to be associated with ASD (**Supplementary Table S3**)

Genes (18): AGBL1, BCAS1, CLEC3A, DOCK8, EDIL3, EPHA3, FAM133A, FLRT2, NAALADL2, NCKAP5, NLGN1, NXPH1, OTOL1, PCDH9, PCTP, SGO1, TUSC3, VCX3A
Column: NIHMS784819-supplement-Supp_Table3.xlsx-Supp_Table_S3-Unnamed_9
Caption: show the presence of any rare structural variant known to be associated with ASD (**Supplementary Table S3**)

Genes (20): AGBL1, BCAS1, CCDC102B, CLEC3A, DOCK8, EDIL3, EPHA3, FAM133A, FLRT2, HTR1B, NAALADL2, NCKAP5, NLGN1, NXPH1, OTOL1, PCDH9, PCTP, SGO1, TUSC3, VCX3A
Column: NIHMS784819-supplement-Supp_Table3.xlsx-Sheet1-5_gene
Caption: show the presence of any rare structural variant known to be associated with ASD (**Supplementary Table S3**)

Genes (12): ANKFN1, BCAS1, DOCK8, DOK6, EPHA3, IRAK1BP1, MGAT5, NLGN1, PUDP, TBL1XR1, TUSC3, WWOX
Column: NIHMS784819-supplement-Supp_Table3.xlsx-Sheet1-3_gene
Caption: show the presence of any rare structural variant known to be associated with ASD (**Supplementary Table S3**)

Paper: PMC5215991
